Paper: PMC6524412
Source: Rummagene, which extracts columns of genes from supplementary tables. Genes are given as human symbols even where the study used another organism, and not in the table's order.

Column: fchem-07-00324.nxml--Target
Caption: predict ligand binding conformations and the native conformations in crystal structures were shown in **Table 5**  Protein crystal structure structures including the selected structure in cross-docking and the average RMSD between the predict ligand binding conformations and the native conformationsCARM1DNMT1DOT1LEHMT1EHMT2SETD8PRMT1PRMT3PRMT5PRMT6SETD7SUV39H2
Genes (12): CARM1 DNMT1 DOT1L EHMT1 EHMT2 KMT5A PRMT1 PRMT3 PRMT5 PRMT6 SETD7 SUV39H2
